Source: Rummagene, which extracts columns of genes from supplementary tables. Genes are given as human symbols even where the study used another organism, and not in the table's order.

Genes (11): ADAD1 ATG16L1 CLEC16A FTO HLA-DQA1 IL23R NAA25 NOD2 PHTF1 TCF7L2 ZNF365
Column: btw128.nxml--Gene
Caption: **Tables 2**  List of small significant groups of SNPs selected by our method for coronary artery disease, Crohn s disease, rheumatoid arthritis, type 1 diabetes and type 2 diabetesintergenicIL23RATG16L1LINC01475, NKX2-3ZNF365NOD2PHTF1HLA-DQA1ADAD1NAA25CLEC16ATCF7L2FTO

Paper: PMC4920127
